Paper: PMC9340778
Gene lists read by software from the paper's tables and supplementary files (Rummagene). Names were converted to human gene symbols, whatever the organism studied; row order is not kept.

Column: jm2c00687.nxml--SIRT_isoform
Caption: a physiological sirtuin inhibitor.29 Each sirtuin isoform exhibits a preference for different ε-N-acyl-lysine PTMs (**Table 1**)  Summary of the Enzymatic Activity of Each SIRT IsoformSIRT1SIRT2SIRT3SIRT4SIRT5SIRT6SIRT7
Genes (7): SIRT4, SIRT1, SIRT2, SIRT3, SIRT5, SIRT7, SIRT6
